Source: Rummagene, which extracts columns of genes from supplementary tables. Genes are given as human symbols even where the study used another organism, and not in the table's order.

Genes (5): CRP GFAP CHI3L1 ICAM1 NEFL
Column: v319.xml-Table_2-Variable

Paper: PMC10615701
